Paper: PMC8732353
Gene lists read by software from the paper's tables and supplementary files (Rummagene). Names were converted to human gene symbols, whatever the organism studied; row order is not kept.

Column: MOL2-16-269-s002.docx-1-Target_gene
Caption: at the University of Tokyo Hospital (characteristics of the cells are listed in Table **S1**)  Table S1. Characteristics of glioblastoma cells used in the present study. Table S2. Primer sets for real‐time qPCR. Table S3. Target sequences of shRNA. Table S4. Oligonucleotides used for mutagenesis of the PRRX1‐binding sites. Table S5. Primers used for ChIP‐qPCR. Table S6. Primer sets used for bisulfite sequencing. Table S7. Primer sets used for methylation‐specific PCR  Click here for additional data file
Genes (8): DNMT1 DNMT3A DNMT3B GAPDH OLIG2 PROM1 PRRX1 SOX2
